Paper: PMC11381873
Gene lists read by software from the paper's tables and supplementary files (Rummagene). Names were converted to human gene symbols, whatever the organism studied; row order is not kept.

Column: mmc1.pdf-0-Unnamed_0
Genes (9): CD36 CD63 GP6 GP9 ITGA2B ITGB1 ITGB3 LAMP1 PECAM1

Column: mmc1.pdf-1-FSC
Genes (11): CD36 CD63 CD9 GP6 GP9 ITGA2B ITGB1 ITGB3 LAMP1 PECAM1 SELP
